Paper: PMC4664813
Source: Rummagene, which extracts columns of genes from supplementary tables. Genes are given as human symbols even where the study used another organism, and not in the table's order.

Column: DM2015-302649.nxml--Gene
Caption: analysed (data not shown). Analysis of the correlation between protein and mRNA expression levels (**Table 4**)  Correlation between protein and mRNA expression levelsBRCA1NumberERCC1TSRRM1RRM2TUBB3
Genes (5): BRCA1 ERCC1 RRM1 RRM2 TUBB3
